Paper: PMC5649521
Gene lists read by software from the paper's tables and supplementary files (Rummagene). Names were converted to human gene symbols, whatever the organism studied; row order is not kept.

Column: 12890_2017_472_MOESM8_ESM.xlsx-Sheet1-List_of_genes_used_as_training_set_for_ToppGene_prioritization
Caption: comprising genes known or implicated to be involved in IPF [15, 16] (Additional file **8**)  Table S3. List of genes used as training set for ToppGene prioritization. (XLSX 20 kb)
Genes (305): FOXO3, DPP9, ZNF763, SLC22A3, DDR1, TNPO1, SNAI2, MSR1, LPA, IL6, SNAI1, H2AC12, TGFB1, CRYAB, ELMOD2, TP63, MRTFA, FPR2, IL1A, SLC2A10, CDKN2A, LGALS3, GNE, CCN1, TAGLN, CD47, EDN1, ATL1, RBM45, ENPP2, VEGFD, PRKD1, DNAH8, SLC52A2, EGR1, FOLR2, HNF1B, MIP, PINK1, KRT20, STX2, CXCR1, IL4R, ZNF569, SMN2, STK17B, MECP2, MMP13, ECE1, ANXA1, HGF, DSP, PTX3, SMN1, SPARC, PDGFB, CD55, TOLLIP, ETS2, HAS2, PTPRC, LCLAT1, HLA-DRB1, F2RL1, RETNLB, ARG1, B3GAT3, MMP9, PDGFRB, CXCR2, HDAC9, IL4, CFLAR, CD163, SLC2A5, PIK3CG, FGF7, PDGFA, IGF1, MMP2, SDC1, TNNC1, CD34, FBN2, FBN1, FASN, CCR2, NR1I2, AGT, CXCL10, PDE6D, STN1, MMP7, HLA-B, SLC52A1, LEF1, LILRB3, TLR2, MMP3, NR4A3, ATF4, TNFRSF1B, ATP11A, LPAR1, PTGFR, MYBPH, IL6R, GRHL2, CCL17, MST1, PTEN, IAPP, PARD3, WNT1, SFTPA2, ALB, MT-CO2, SFTPD, IFNG, TWIST1, MAGT1, MICA, MIPEP, ITGA2, ITGB8, BMP4, LILRA6, SLC27A5, CD44, IL10, CCNA2, PTPA, TMBIM6, SERPINE1, TERT, ELOVL6, THY1, F2R, KCNN4, SULF2, DDIT3, TSLP, CKAP4, PRKD2, NFE2L2, AGTR2, IL1RN, MUC5B, HLA-E, TGFA, ASCC1, PTGS1, EZH2, CDH11, SGPL1, WNT5A, CD36, ING4, NLRP3, CD151, PAK3, PTK2, KLRK1, CCL7, TIMP4, COL4A5, CCL3, ALPI, VEGFA, NFKB1, HLA-A, CXCL13, CXCL12, S100A4, SFTPA1, CCL21, PTGS2, CAV1, TNF, SART3, MS4A1, CRLF1, INS, ZNF436, PCNA, UBOX5, SPHK1, APOA1, RPE65, CDKN1A, KRT8, IL1B, SERPINB3, FGF2, FAM13A, FAS, NT5E, METAP2, CSRP1, JAG1, SDC2, TNFRSF1A, PIK3CA, FLT1, CASP3, AK6, SHH, IGFBP3, COMP, FN1, CCN2, CCND1, STK24, FZD2, TIMP3, CXCL8, MT-CO1, RREB1, FCGR3B, FOXF1, LTBP1, ARID3A, ZNF629, DCN, CCL22, CR1, TNC, SFTPC, PLAU, MARK2, PEDS1, IL13, LOC102725035, PIK3CD, PRKD3, CCL2, FHIT, GLI3, ZNF253, PKD2, SPP1, ADAM33, COL3A1, MMP19, EGFR, CXCR4, PIK3CB, PARN, TLR9, PDE6G, FCGR2A, SLC12A9, SFTPB, CCN4, PRC1, XIAP, CHI3L1, HDAC7, ITK, CD46, SERPINH1, PIR, VIM, TIMP1, GSK3B, SMAD2, HS6ST1, IL33, UBE2V1, UVRAG, HS6ST2, MAP1LC3B, CEL, F2RL2, DNMT1, CCR7, GCNT2, TLR3, STK3, CD40, PKD1, SOCS1, CXCL11, GATA6, EGF, PLG, CRIP1, HSPA4, CUX1, PARP9, MUC1, RTEL1, TLR7, DECR1, MMP1, SMG1, SELENOP, CCL18, FOXA2, NOX4, AGTR1, DKK1, TP53, ARHGEF7, STC1

Column: 12890_2017_472_MOESM10_ESM.xlsx-core_and_adv_set_of_genes-List_of_potential_BALF_biomarkers_in_the_core_IPF_geneset
Caption: In the end, we identified 11 putative biomarkers, including HMGCS2, CHL1, DAO, CRTAC1, EDN1, WNT**10**  Table S4. List of potential BALF biomarkers in the core IPF gene set. (XLSX 12 kb)
Genes (11): DAO, EDN1, IL6, CRTAC1, CCK, EPHA3, CHL1, HBEGF, WNT10A, HMGCS2, SEMA3E
